Paper: PMC7259797
Gene lists read by software from the paper's tables and supplementary files (Rummagene). Names were converted to human gene symbols, whatever the organism studied; row order is not kept.

Column: ppat.1008565.s009.xlsx-Feuil1-Gene_Symbol
Caption: 10−50 for HLA-DQB1, HLA-DQB2, HLA-DQA1 and HLA-DQA2 in multiple tissues, including skin and nerves (**S9 Table**)  Single-Tissue eQTL for rs3187964 in the GTEx project.(XLSX)  Click here for additional data file
Genes (9): AGER, C4A, HLA-DQA1, HLA-DQA2, HLA-DQB1, HLA-DQB2, HLA-DRB1, HLA-DRB5, NOTCH4

Column: ppat.1008565.s011.xlsx-Feuil1-Gene_Symbol
Caption: = 1.3x10-5, and POU5F1 (minimum p-value = 2.8x10-5) in particular, sporadically in some tissues (**S11 Table**)  Single-Tissue eQTL for rs1265048 in the GTEx project.(XLSX)  Click here for additional data file
Genes (6): HLA-C, LY6G5B, POU5F1, PSORS1C1, TCF19, VARS2

Column: ppat.1008565.s003.xlsx-Feuil1-Unnamed_3
Caption: original study was found for five of these SNPs in the Vietnamese discovery sample (**S3 Table**)  Previously published genome-wide significant SNPs outside the HLA region.(XLSX)  Click here for additional data file
Genes (21): ALDH2, BATF3, BBS9, BCL10, BHLHE40, CARD9, CCDC88B, CTSB, CYLD, FLG, GIT2, HIF1A, IL12B, IL23R, NCKIPSD, RAB32, SLC29A3, SLC7A2, SYN2, TCN2, TLR1
